Gene lists read by software from the paper's tables and supplementary files (Rummagene). Names were converted to human gene symbols, whatever the organism studied; row order is not kept.

Genes (10): TRAPPC9 CRP FGB GCNT1 F3 IL6R HNF1A F5 APOE CATSPERG
Column: aids-35-193-s004.docx-1-Associated_Locus
Caption: Supplemental Digital Content

Genes (8): HNF1A APOE F3 CRP F5 FGB GCNT1 IL6R
Column: aids-35-193.nxml--Unnamed_1
Caption: gene loci associated with levels of hsCRP were identified for the transethnic group: CRP, HNF**1**  Lead variant of loci or second associated signal identified to be associated with the level of high-sensitivity C-reactive protein, D-dimer, and interleukin-6LocusCRPHNF1AAPOEF3F5FGBGCNT1IL6R

Paper: PMC7789909
